Paper: PMC6233301
Source: Rummagene, which extracts columns of genes from supplementary tables. Genes are given as human symbols even where the study used another organism, and not in the table's order.

Column: v1.xml-Table_2-GeneSymbol
Genes (13): DRD4, DRD2, PDYN, HTR2B, CRHR1, CREB1, OPRK1, COMT, FKBP5, KCNJ6, NPY, BDNF, OPRM1

Column: v1.xml-Table_3-GeneSymbol
Genes (16): PKNOX2, SGCG, POMC, GRM5, MBNL2, GATA4, PECR, CMTM8, HTR1A, RASL11A, SERINC2, NAP1L4, KCNMA1, TPK1, CARS1, MSX1
